Source: Rummagene, which extracts columns of genes from supplementary tables. Genes are given as human symbols even where the study used another organism, and not in the table's order.

Genes (19): CCL5, CCR7, CD40, CD80, CD86, CXCL10, CXCL11, CXCL9, FCGR1A, IDO1, IL1A, IL1B, IL6, IRF1, IRF5, KYNU, MARCO, NOS2, TNF
Column: 41467_2023_44305_MOESM4_ESM.xlsx-Supplementary_Data_2-Supplementary_data_2_Gene_signatures_related_to_Degradation_of_the_extracellular_matrix_macrophage_M1_and_M2
Caption: Andrology laboratory (IRB approved protocol #00075836). Studies with human specimens used for scATAC-seq and **1**  Supplementray Data

Genes (46): ARG1, ARG2, CCL13, CCL17, CCL18, CCL20, CCL22, CCL24, CCL4, CD163, CD200R1, CD274, CD276, CLEC7A, CSF1R, CTSA, CTSB, CTSD, EGF, FASLG, FCER2, FN1, IL10, IL1R2, IL1RN, IL4R, IRF4, LYVE1, MARCO, MMP14, MMP19, MMP9, MRC1, MSR1, PDCD1LG2, TGFB1, TGFB2, TGFB3, TNFSF12, TNFSF8, VEGFA, VEGFB, VEGFC, VEGFD, VTCN1, WNT7B
Column: 41467_2023_44305_MOESM4_ESM.xlsx-Supplementary_Data_2-Unnamed_1
Caption: Andrology laboratory (IRB approved protocol #00075836). Studies with human specimens used for scATAC-seq and **1**  Supplementray Data

Genes (89): ADAMTS1, ANGPT2, ARNT, CA9, CCL2, CDH5, CREBBP, CRIPTO, DLL4, EFNB1, EFNB2, EFNB3, EGLN1, ENG, EP300, EPHA2, EPHB1, EPHB2, ETS1, F2RL1, F3, FGF1, FGF2, FGFR1, FGFR2, FGFR3, FGFR4, FLT1, FLT4, GREM1, HGF, HIF1A, HIF1AN, HMOX1, ITGA5, ITGA6, ITGAV, ITGB1, ITGB3, ITGB5, JAG1, KDR, MMP13, MMP2, MMP3, MMP7, MMP9, MST1R, NDRG1, NDRG2, NDRG3, NDRG4, NEO1, NOS3, NOTCH1, NOTCH2, NOTCH3, NOTCH4, NRP2, PDGFRA, PDGFRB, PDPN, PECAM1, PLN, PROX1, PTGS2, PTPN14, RECK, REN, SERPINB5, SPRY1, TEK, TFCP2, TGFA, TGFB1, TGFB2, TGFB3, TGFBR1, TGFBR3, THBS1, TIMP1, TIMP2, TIMP3, TNC, TYMP, UNC5B, VEGFB, VEGFC, VWF
Column: 41467_2023_44305_MOESM4_ESM.xlsx-Supplementary_Data_2-Unnamed_2
Caption: Andrology laboratory (IRB approved protocol #00075836). Studies with human specimens used for scATAC-seq and **1**  Supplementray Data

Paper: PMC10733385
